Paper: PMC6804682
Gene lists read by software from the paper's tables and supplementary files (Rummagene). Names were converted to human gene symbols, whatever the organism studied; row order is not kept.

Column: main.nxml--Gene
Caption: and TPI1. The W/T1 ratio ranged from 0.17 to 0.73 for these 17 genes (**Table 3**)  The W/T1 and W/T2 ratios for selected genes commonly found in the ten gene signatures used in this analysis, in rank order from lowest to highest. CAIX is not found in any of the gene signatures, but included for comparisonBNIP3AK3LDHAKCTD11SLC2A1ADMMRPS17NDRG1Lrp2bpTPI1CAIXDDIT4PGAM1C20ORF20ALDOAPGK1VEGFP4HA1
Genes (17): ADM, AK3, ALDOA, ANKRD37, BNIP3, CA9, DDIT4, KCTD11, LDHA, MRPS17, NDRG1, P4HA1, PGAM1, PGK1, SLC2A1, TPI1, VEGFA
